Paper: PMC8517845
Source: Rummagene, which extracts columns of genes from supplementary tables. Genes are given as human symbols even where the study used another organism, and not in the table's order.

Column: main.nxml--Compound; mmc1.docx-4-Compound
Caption: MG and LMG, based on fold change and ANOVA statistical analysis, are listed in **Tables 2**  Features identified in positive ionization mode in cooked exposed (CE) trout and shrimp based on fold change and statistical analysis √: increasing in CE (with fold change >2 compared to CC and EC) and statistically significant (p < 0.05), ↑: increasing in CE (with fold change >2 compared to CC and EC) but not statistically significant (p > 0.05), = : detected in CE but fold change <2 compared to CC and RE) and not statistically significant (p > 0.05), ND: not detectedBoiling 10minC1C2C3C4C5C6C7C8C9C10C11C12C13C14C15C16C17C18C19C20C21C22C23C24
Genes (13): C2, C5, NUCLEOLIN, C6, C7, C3, C4A, C12orf57, TBL1XR1, SUPT20H, BBS9, C9, PLAC8

Column: mmc1.docx-3-Compound
Caption: Multimedia component 1
Genes (8): C5, C4A, C2, C9, C7, C6, C12orf57, C3
